Paper: PMC5638085
Gene lists read by software from the paper's tables and supplementary files (Rummagene). Names were converted to human gene symbols, whatever the organism studied; row order is not kept.

Column: PRCA-11-na-s004.xlsx-Sheet1-Gene_ID
Caption: Supplementary Table S2  Click here for additional data file
Genes (1820): KRT5 HBD BLVRB PAICS MCCC1 PPIC TFF2 GPD2 CCT5 ADAM9 MAN1A1 RPL10A HNRNPA1 CYFIP1 FSCN1 CES1 PSMA1 PSMA2 ACOT2 TSKU CRELD1 PRSS23 MMAB CACNA2D2 PSMD5 RPS23 CPD FBP1 ATP9A SBDS GAS1 TBC1D24 SOD2 TMEM132A GNG7 WDR1 PRDX3 HINT1 ECM1 PRELP CD109 PYCARD CLIC1 ME1 COPB2 PPM1H CTNNB1 FOLR1 ANXA2 LMNB1 CYB5R2 PGK1 NOMO2 ACSL4 S100A12 RAB11B H6PD STOM CUL4B HMGCS2 EPS8L1 CCL28 HMGB2 AP3D1 COL6A1 CLCA4 HSP90AB1 PGF TUBA1C CCNY FAM3D KLK2 CHMP5 LGALS3 NRP1 CD177 FABP5 FLNB SERPINF2 NUCB1 ERBB3 GALNT10 CADM4 AHCY HSPA2 FDFT1 PTGR1 PYGL OLFML3 ADH5 EIF3A F12 DHRS2 ABCA12 RFNG IQGAP1 ANPEP LAMP2 CD59 KRT2 YWHAH CAPN2 CNTFR DBI RNASE4 RPS3A TAGLN LXN MYH10 ALDH1L1 QDPR CHRDL2 LANCL1 ACE2 GCA PPIB KRT85 CRABP2 ENTPD3 GBF1 CDH1 MAN2A2 KIF14 PPP2R1A GAS6 PLAT SLC1A5 RAB13 SDCBP2 MMP7 SNX1 ACACA APRT APOB EEF1B2 HLA-DRB5 RAB22A COL12A1 PXMP4 YES1 SLC35H1 PRKCZ TGFB1 CSE1L PCBP2 SCGB2A1 CD44 RNASE3 SLC2A1 SACK1F CRTAC1 CPB1 ACTN1 SYNGR2 NDUFA10 ALDOA PLAUR ENG ERP29 PLXNB1 PITPNA PLEKHF2 AKR1B15 CA1 PA2G4 PLSCR1 ALOX15B ULBP3 ITFG1 NRAS CTSS UBE2L3 CRYZ NUCB2 RPL13 ACSM1 MUC5B PLSCR4 F13B VDAC2 EIF5A OLA1 HBG1 ITGB1 TUBA1A ATP6V1A CYSTM1 ECI2 CST7 TGFB3 CASP14 ENTPD2 SCGB1D2 B2M GPX4 CCT7 RAC1 EML2 PSMB1 NUDT5 MPI AP2B1 TLN1 AHSG ANXA4 DLAT RNASE2 ACTN4 CLCA2 PSMA7 CA6 NME3 ITGAX TMPRSS2 FKBP2 ATP6V1H FLT3 RAB5A FLNA OS9 SLPI STK25 TNFRSF11B MATN3 ARPC5L ST14 C1QTNF1 PLCXD2 SDR16C5 ACP3 AFM AP1G1 DPP3 C7 RPS7 FETUB TCP1 THBS2 EFNA4 TMC4 PDXK GPR108 YKT6 CNTN1 H2BC12 CTBS GPLD1 CPN2 TNFRSF14 TC2N VEGFA EIF4A2 TSPAN1 SCGB2A2 FKBP4 SPP1 GPC1 SHC1 PSME2 RPL5 SAR1B EPHB4 SLC6A14 HAGH PAM FSTL1 OTUB1 COASY BTN3A3 FOLH1 FBLN7 CD22 DNPEP SFRP1 KLK7 HRAS PEBP4 SRP14 SUSD2 RRAS2 DNAJB2 PTP4A2 AK5 PLIN3 CRISP3 LMAN1 COL1A1 VPS4A RPS18 GNG12 PNP PTX3 PRKACA RPL3 KRT8 HSP90AA1 TFPI2 SPRING1 STC2 CFHR1 STXBP1 AGA CSN2 MXRA5 PSMB6 CNP PCDHA4 NTRK2 FLOT2 PHGDH HAAO PDLIM5 KIT ANG CAPG RPL23A GPC4 TMPRSS13 NIBAN2 CD74 PTPRS CST5 IGFALS RAB8B RAB12 CSTB BPNT1 RPS16 GALNT1 HPR RRBP1 PGM1 HELLS GNPNAT1 FCN2 MDK ATP5MF RPL6 CEL GM2A PROS1 HUWE1 TXNRD1 TPI1 DLD TXN PRNP CRIM1 SULT6B1 HLA-C RPS6 MME CD81 RAB25 GPC3 CHMP2A TALDO1 SOSTDC1 RALA EPS15 RETN AGT CORO1A DAG1 RNH1 HNRNPK ATP2B2 SLC25A1 PSMC6 PGM3 SAA1 C1R PLIN5 UBE2V1 AKR7A2 MUC6 RPL13A H1-3 TMC5 RPL30 CAPZB IGLL1 BPI GDI1 TECR C8A CAB39 RAP2C BTN1A1 VWF ANXA7 RAB35 MUC1 SOD1 NAXE MAP3K2 TSPAN14 AMY2A CDC42 MYO6 COL6A2 TINAGL1 CALB2 PSMD1 SAR1A RPL31 LGALS9B DCHS2 FKBP1A TFF1 IDH2 HPN PICK1 ST3GAL1 HGD PCMT1 GRN UGT2B11 SDC4 BDH2 DCHS1 ACE TXNDC16 MCCC2 ERGIC1 APOC1 MYL12B ACTR1B TMPRSS11E GASK1B NT5E CLN5 GGTLC3 SLC1A1 MAN1B1 RNASE6 MNDA GANAB TMEM236 EIF3CL CLIC6 ABHD5 CUL3 LAMB2 PODXL NDST1 PSMD3 MDH2 PSMB2 ARL4A CES3 CYRIB PON3 SYPL1 HPCAL1 NIT2 PLBD2 APOE CD58 SPTBN1 ELAPOR1 DSC3 RUVBL1 TXNDC5 AZGP1 SEC13 XYLT2 RPLP2 SCUBE3 VDAC1 TPM4 LCN2 EPS8 AP3M1 LAMP1 FUCA1 PASD1 PARK7 PLXND1 NPNT PEA15 ARSG GSTM5 TMEM33 ANTXR1 OSMR TACSTD2 SLC34A2 F2 PTGDS RPS5 CTSB PCDHGA12 PTPN13 ARHGAP1 MAN2A1 CEACAM6 AIFM1 ENPP3 RAC2 RPL27 VTA1 SLC1A3 KRT9 ATP6V1C1 RAB5B HSPB1 VTN PCDHGB7 C5 GNB4 RPS15A DARS1 DYNC1H1 SNAP23 EIF3L DCTN2 KLK14 GLA IDH1 PSAP SERPINA11 CHI3L2 IQGAP2 CLSTN1 PDIA6 GLRX CNNM3 TCN2 FZD1 AP2A1 DNM2 HSPE1 GSTT1 OPRPN AP1B1 MYLK SEC22B SCARB2 CSK EFHD2 RAB5C ACAT2 PTTG1IP RPN2 DNASE2 HK3 P4HB PSMC5 FBLN1 EIF4G3 SLCO4C1 GLOD4 CD55 GNAQ DHCR24 MSRA LY96 MGP FARSB B3GALT5 CYP3A4 HSPA4 HTATIP2 RPS14 PGLYRP1 PLEC S100A14 ZG16B SNRPD3 KLK3 LY6E PLA2G15 PIGR FZD7 APEH APCDD1 YWHAE A4GALT EFNA5 RPL14 CTSO VTCN1 IDI1 PABPC1 ERAP2 LDHB RARS1 MANBA SERPINF1 MTHFD1 STEAP4 ACTR2 PLSCR3 GNAI3 PPP2R2D CTSA GMPPA LSR BST1 QSOX1 CP LCP1 GLIPR2 RCN1 MBTPS1 KRT6A DDAH1 TWF2 ATF6 BTD LOXL4 GAA FABP7 SNX4 MZB1 IFNAR1 YARS1 SIL1 LGALS3BP RPLP0 PFKL SH3BGRL RPL18A UFM1 COL18A1 VAT1 VPS37B TUBB4A PZP PDCD6 RAD23B PON1 TNC GIPC1 PAFAH1B3 ATP8B1 GALNT7 UQCRC1 DPP7 GPRC5A RALB OLAH GSTM3 RBP4 C1QTNF5 PLA2G10 GSN MYL6 CPAMD8 TXNDC17 MTAP ACLY EFNA3 NAGK KLK13 PROM1 RPL15 LPCAT2 UBA1 GC HLA-DMB PYGB UGDH CAT GAPDH F11R TNFRSF1A HLA-DRA CSPG4 MIA YWHAZ RPL7 GFUS GALNT3 PRPS2 KPNB1 HSPA8 ORM1 WFDC2 GFPT1 PSMB7 SHMT1 CLUL1 FRK ATP6AP2 EEF2 PI15 ARHGAP18 ITIH4 GYS1 BST2 TPM1 RPS4X PRKAA1 GBP5 ARF5 AKR1C2 SNX2 PGLS PHYHD1 KRT4 S100A16 KPNA3 SDF4 LYPLA1 CRISP2 TCN1 CNTNAP3 PPM1A ALOX12B FLOT1 IGFBP4 SERPINB9 RPL9 ESD ATIC SCUBE2 STK24 B4GALT1 CPM DHRS7 ACADM CD14 CXCL13 MAMDC2 CHAD PLG RAB14 UGGT1 PRSS1 ARPC5 HSPA5 HBB C1GALT1C1 GP2 CSTA UQCRC2 VPS51 CIITA PRSS8 ANKFY1 PRDX6 RPL29 TOR1B VPS45 CEACAM5 VIM USP5 ARG1 ADPGK TSPAN15 VPS25 MSMO1 GGCT FAM3B CPXM1 PATJ ABCC2 ARPC4 CLU ALCAM ERAP1 ENTPD6 TMED10 CALML3 PDIA3 SERPIND1 DDB1 ENDOD1 ITIH1 GPNMB KLK6 AKR1A1 SBSN DHCR7 OSTC CCT3 FUT3 NF2 CXCL2 RPS20 RRAS CHMP3 ADCY3 YWHAQ TMEM43 LAMA5 ARPC2 CUTA FOLR2 CEACAM8 ECHS1 ECH1 C6 RAB7A DPP4 GOT1 LGMN FAM20C CFH TTR TSG101 PGLYRP2 PTER PSMA3 XDH LRRC26 SLC44A4 APP SLC3A2 ATP5PO NRXN3 APOA1 LIPH OLFM4 PRDX4 NPDC1 TSN SERPINC1 NDUFA11 APOF SPPL2A KIF4A BASP1 CTSZ ALDH7A1 SCGN TPM3 RPL38 CCT4 PDLIM1 MON2 SPTAN1 MINPP1 ATP6V0A4 C4A ACSS2 VWA2 CCM2 FN1 PLXNA1 CLSTN3 CAPZA2 PCDHGA3 PTN HEBP1 PTGFRN LTBP2 RAP2B APOH RHOC ATP6V0A1 GALM ERP44 CSN3 MYO1D TMX3 KRT10 RNASET2 HLA-DRB1 REEP6 LALBA SLC27A2 IL1RAP ACSL3 RHOA SMARCA4 FKBP5 PNLIPRP3 ARFGEF2 PRDX5 S100A11 DKK3 GLUL VASP ANO6 CDCP1 ATP7A GLG1 NACA RNASE1 GRB2 AP3B1 NCALD PAK4 C6orf58 STATH CELSR2 GNPTG APOA2 NCKAP1 NSDHL VPS26A SLC13A2 TMT1A STYK1 PHB1 DSTN CREG1 S100A13 TCTN3 QPCT C1QC ARCN1 AK1 APOC2 TMEM25 WARS1 HMBOX1 LRIG1 HPGD CHP1 ATP1B1 KRT16 BAIAP2L1 IGSF8 PCDHGC3 PLAU SMPDL3B APPL1 GGT6 TBC1D10A CST3 PDCD6IP ASAH1 PLCB3 SERPING1 C6orf120 S100A1 HLA-DPA1 SLC38A10 DHRS7B SLC25A11 YBX1 TOM1L1 SLC25A5 SRSF3 KATNIP APLP2 TGFB2 HNRNPL YWHAB ACTB TGFBR3 GNMT UBE2N CD36 NCSTN BMP1 MIF MSN BCAM IL19 MVK GSS EPHB3 DOP1B MXRA8 GGT1 EZR ILDR1 PGRMC1 C16orf89 ANXA3 CST6 NCAM2 GNA11 MYO1F MMP9 KIF21B SERPINB6 GDI2 MINK1 CD63 RPSA HSPA13 PAPSS2 PPA1 CANT1 PDCD4 SURF4 FTH1 SERPINA3 KRT77 LASP1 CIB1 FIS1 CYBB TPT1 IDS SPINT1 MYO1B SHBG FCGR3B ITM2B GSTZ1 THBS3 RGMB QPRT CORO1B SERPINB1 OAF KRTDAP RAB27A NAAA KRT14 TMX1 RAB8A ATP5F1C RAB27B NPTN PDIA4 XYLT1 KCTD12 MLPH CNDP2 TKT ARRDC1 SH3GL3 GGH SLC44A1 PHPT1 S100A4 GNAS ITIH2 SERHL2 CTSH FGFBP1 GNAI2 S100A7 RARRES2 CSF1 A2ML1 KRT13 CFHR5 ENO1 DDX3X C4B PRDX2 LONP2 NECTIN4 PRSS22 CYCS MB IGFBP5 ISLR PACSIN3 NECAP2 NPM1 PAFAH1B2 ACO1 HMGCS1 ACTR3 CFHR2 DECR1 DSG2 ARHGDIA CTSF HSPG2 HLA-DQB1 HIBCH FAH COMT FABP4 HNRNPA2B1 ACTBL2 SIAE ALB MTMR12 CHST3 EPCAM MYCBP NPC2 PDGFD ATP13A5 TOR3A C2 LRRC57 FERMT3 TTN CAPN7 SMPD1 PXDN PRDX1 TPP1 ATP5MG FGA GNAI1 STXBP2 KYNU B3GNT3 S100A9 RAB21 EHD4 PTPRJ RDX NCR3LG1 GSR DIP2A PRKACB ANXA11 GNA13 SPR HABP2 CTSC COPB1 TGFBI TNFSF10 ITCH CCT2 POR SNX17 PVR PCDHB4 RAB1A SLK CD46 PODXL2 CAND1 MCAM ARL15 UAP1 CD82 ALDH9A1 PIP PLBD1 MOGS HSDL2 CROCC PCBD1 ODF2L MDH1 CRAT APOC3 PGC PCDHA10 A2M CPPED1 FOLR3 RAB10 PTK7 PFN1 RAB18 FUT6 CFD ALPL ST3GAL6 ROBO4 ATP6V1E1 VCL AP1M2 ATP5F1B RPS13 PSMA5 B4GALT3 PEBP1 LDHA SORD CALML5 SLC25A13 RHEB BAIAP2 ELANE IL34 UGP2 HMGB1 ATRN C6orf132 PSMA4 GDF15 CRYL1 GASK1A ADAM10 LTA4H CD47 TOLLIP IGFBP7 C9 KIF23 CPA4 LGALS1 CPNE1 SLC25A6 RTN4RL1 SPARCL1 CSF2RA ITGB2 LMAN2 LPL HEXA AMBP S100A10 TRABD2B RPS12 CROT ATP13A4 PGAP6 SDC1 PHB2 GOT2 RAP1B HNRNPU GREM2 PTHLH DDR1 PLA2G7 GLUD1 CFL1 IL1R1 YWHAG CNPY2 EPS8L2 DHRS1 BPIFB2 PPP1CA SDHA CHID1 FAM20A LTBP3 ECI1 RACGAP1 IGSF21 COL4A2 CAP1 LTBP4 SLC25A3 ACAA1 IGFBP2 C1QA KLK11 EEF1G C1S SERPINA6 GNS TXNL1 DPYSL3 VCAN FASN FCGRT HLA-DPB1 RPN1 SGSH LTF SERPINA5 SMIM1 EPHX1 CALR SYNCRIP APCS HPX RPL37A TMEM45B KNG1 FBLN5 RPL7A TUBB2A EPHA7 AVL9 ITGAV SEMA3F C8G BPNT2 NAGA SERINC5 SRI CHI3L1 CRK CARTPT SNX18 VPS28 MPO ANXA1 HLA-B SSR1 MEGF6 GSTO1 RAB4A MPDZ ANXA6 CMPK1 GPRC5B RPL18 SERPINI1 LIN7C AHNAK NQO1 PCDHB14 PSMB5 G6PD MAN2B1 PADI2 LAP3 KIAA1549 CANX NTN4 JUP PCOLCE EIF2S1 PPP1R7 GNB1 TMED9 NEU1 SMPDL3A C3 FLT1 BAMBI EFHD1 SCGB1A1 ACOX1 CTNNA1 SORL1 IFI30 LYPD3 CYB5A NHERF1 C4BPB STAT3 FGG THY1 GALE EFEMP1 FUCA2 MET FLG2 ABCD3 CEACAM1 KRT19 PLTP IGF2 TM9SF4 BMP3 GSTM2 ARF3 FURIN CHMP4B UBA3 ABHD14B TM9SF3 ARPC1A RP2 VPS4B VDAC3 HSD17B7 FDPS MGST3 TGM2 ALDH2 MGST1 TMED2 PTPRG MAP3K3 OXSR1 KIF5B SCGB3A1 GOLM1 CSNK1A1 GPX3 ALDH1A3 VPS35 RNPEP DNAJC3 MAN1A2 FCGR3A TUBB6 MATN2 BROX LNPEP TSPAN6 CX3CL1 CCT8 STARD10 PRTN3 NECTIN1 ENTPD5 AZU1 F9 COPS4 NQO2 CAPNS1 EIF4A1 PLD3 ACTC1 NDNF COL14A1 PRC1 SERPINA1 SDCBP AACS HAPLN3 IL13RA1 NANS LMNA RARRES1 EXOC3 LRP1 GPRC5C SLC26A3 PLCD1 CD9 NOTCH3 APMAP IST1 VWA1 EPX CCT6A HEXB CAPN1 GUSB LUM NPEPPS ADAMDEC1 PSCA AKR7A3 NIT1 CTSG DEFB1 SCPEP1 DEFA4 AKR1B1 SPINT2 ALDH1A1 HIBADH PPP1CB STC1 TFPI MARCKSL1 ATP6V1B2 CST2 BLMH NAMPT SERPINB3 SPINK1 GTSE1 TF ACP2 LBP LPO POMGNT1 KLK8 WASF2 IVD EXTL2 ARSA VSIG4 ARF4 EFEMP2 TMEM109 APOD CACNA2D1 PEF1 CRP CYC1 TMED7 RPS28 CFB C11orf52 FAM194C KRT15 EGFR TAOK3 TREM2 IGLL5 SCP2 PPIA ARPC1B CSRP1 MANSC1 LRP2 SIRPA FTL ST8SIA1 CORIN CHMP4A TMSB4X LYZ S100B HRG TMEM59 FABP3 APOA4 ST13 SH3BP4 RNASE12 A1BG TRIM47 ATP5F1A RPL12 PCBP1 RCOR1 ARPC3 KRT1 BPIFB1 NEO1 RPS27A MFGE8 RPL11 DSC2 IL7R GGT5 CORO1C TIMP1 TUBB4B MLEC DSG1 LAMA3 CPNE3 ABCG2 PCDHB5 MYADM RPS8 MRC1 TMEM167A RBM26 SH3BGRL3 SETX TFF3 GALNT2 SEZ6L2 M6PR SORT1 HNRNPC CS CHIT1 RPLP1 SERPINA7 MYOF CC2D1A AGRN GLRX3 B3GNT2 DHX9 PSMD6 ENTPD1 NSF THBS1 TAGLN2 CLTC MUCL1 B3GNT7 GMPPB EPPK1 THSD4 CALU CLINT1 VKORC1 ICAM1 SERPINA4 EHD1 MUC16 PIK3IP1 GSTK1 LDLR FBLN2 KRT18 CTSD S100A8 GBA1 OLFM1 PLXNB2 SLC4A1 HP FAT2 MPZL1 CPQ PSMB3 DYNLL1 ADAM15 HINT3 GCHFR ANXA5 HACL2 BZW1 ACSL1 FZD8 OSTF1 ANGPTL4 AIF1L GPI FZD6 AARS1 EVPL FGB SLC39A8 RPL4 PLXNB3 HYOU1 SOD3 GNB2 KRT7 PALS1 RFFL CRIP2 TPD52L2 LRBA HSPH1 EGF C1QBP PACSIN2 HSPD1 INTS10 TOR1A MUC4 VPS36 DCD PLOD1 SUMF2 EHD3 SELENOP AMY2B RPS2 PLOD3 RO60 GALNT6 NAPA DNAJA2 KRT17 NOSTRIN CPE PTPRF INHBB BRK1 NAXD PEPD LY75 MGAT1 KLK10 ARRB1 HTRA1 TLR2 NHERF2 ABCC11 RAP1A C8B COX6B1 PPT1 ALDH4A1 RAB2B DSP TSNAX DIP2B CAPZA1 EHD2 DHX32 CHST15 GLB1 COPA LSS HEBP2 CAMP B3GAT3 MAL2 SLC5A1 DDOST DPYSL2 PNPLA2 TPD52 MARCKS LHFPL2 LYPLA2 TFRC SLURP1 PI3 SHISA5 DNASE1 RPL32 EFNA1 MGAT5 DCXR MEGF8 NECTIN2 PLXDC2 ACP1 NIBAN1 CA2 GALNS KYAT1 RPL22 IGF1 MGLL TUBB ORM2 RPL21 DMBT1 CSN1S1 KLK5 PAPPA2 TGFBR2 FMOD SULF2 SELENOF NARS1 TCIRG1 MUC5AC ARHGDIB BLVRA TM9SF2 CRABP1 EEF1D CFI ACSM3 PLA2R1 SHISA4 PTPRK RPL23 ACY1 PSMA6 ST6GAL1 LAMC1 LSP1 BKGD GPM6B TUBB8 RTN4R KRT20 C1RL ARF6 TWSG1 PKM EEF1A1 LAMC2 FCGBP PSMD2 DNASE1L1 PLIN2 CIDEA PAFAH1B1 IGFBP3 PLXNC1 STX3 IGF2R COPG1 PGD SSBP1 HSPA9 PRKCSH TNFSF13 KLKB1 GSTP1 TAOK1 NME1 SLC15A2 ERV3-1 RAB3D SLC26A4 POSTN CD163 ASPRV1 LRRN4 RPS21 SLC44A2 PCYOX1 RPS3 RAB2A DDT AP2A2 TUBA1B GPD1L NAT1 BANF1 LRG1 LYN PIP4K2C AKR1C3 CD2AP ABCF1 CTTN VPS29 HSP90B1 MUC2 GLO1 MYO1C NOTCH2 CLEC3B RHOG VCP NAGLU VPS37C LTBP1 NAPG MVD C4BPA ACTR1A CORO7 C1QB MYH9 SCYL2 COL6A3 ITGAM HPRT1 CLIC4 SEMA4B ACOX3 CPA1 IGSF1 DST ATP6AP1 DNAH9 CHST1 COTL1 IL6ST RTN4RL2 SELENBP1 SPARC SLC28A3 ABHD14A RAB1B LIFR PROM2 DAB2 EPB41L4B GMDS ISOC1 PPM1L RPS10 GSTM1 PSME1 HDAC7 PDGFC COL21A1

Column: PRCA-11-na-s004.xlsx-Sheet1-Ensembl_Gene_ID
Caption: Supplementary Table S2  Click here for additional data file
Genes (1752): LMNA FAM3B CHIT1 ATP6AP1 SPR SEZ6L2 HTATIP2 LAP3 SLC25A13 CALML3 PI3 DHCR24 SLC6A14 ACOX3 PCDHB4 THBS1 CHMP4B RAB2B MYOF PSMB7 TFF1 NAGA GPM6B MDH2 DYNLL1 SNX18 NACA A2M NOSTRIN MYDGF IDS IFNAR1 KRT5 VPS4B C11orf52 OSTF1 DNASE1 SERPIND1 NCSTN TMEM25 LMAN1 TGM2 KRT17 NRAS GMPPB RFNG ACADM CRP RPL38 GPC1 HPGD ADGRG2 GYS1 H6PD PLIN2 LTBP2 HSP90AA1 ALDH4A1 RAB10 MAL2 DNAJC3 ACTR2 LRP1 PCMT1 RBM26 IGFALS SPINT1 HINT3 VPS26A NOTCH3 NCAM2 MEGF8 NDST1 RPS13 C1QB PHGDH NOTCH2 MAP3K3 DCHS2 C1QC DPP4 COPB1 SHC1 CTSA C16orf89 IGFBP2 LGALS9B GPLD1 MYL6 DCTN2 TCN1 DNASE1L1 MRC1 ATP13A5 ADGRF4 ARHGAP1 TMEM33 PDIA3 STARD10 KYNU C3 NPNT STK24 GNB1 CALU QPRT MMP9 GAS1 PHPT1 MXRA8 GNAI2 TXNRD1 CES1 CPA4 RPS3A CDH1 DHX32 ECHS1 NTRK2 SDCBP2 RPL9 TGFB2 ARSG LSR RPS7 SELENOF C4BPA BLMH ST6GAL1 TM9SF2 FARSB STXBP1 NPM1 TMX1 SERPINB6 MAMDC2 ADAM9 RAB25 TFPI2 MARCKS ORM2 TSG101 PSMC6 SYPL1 CTSD ARCN1 HNRNPA2B1 RTN4RL2 MELTF GNAQ PLCB3 RTN4RL1 TNFRSF1A EFNA3 PRDX3 GANAB MSN DNAH9 SLC1A1 FABP5 DHCR7 CAND1 KRT16 CYSTM1 CA6 ASAH1 RAC2 ANO6 SCARB2 IL6ST PTPRS DSC3 GDI2 BPNT2 RETN TPD52L2 SRSF3 KLK7 GBP5 QSOX1 HLA-B FLT3 TALDO1 CAPZB VTCN1 PON1 FSTL1 PSMD1 KLK10 HMGB1 FGB ACTN1 AIF1L TMSB4X LTBP4 HSDL2 GLO1 NANS TCIRG1 C1QTNF1 CA1 CRTAC1 PCDHGC3 FUCA1 RPL6 TSPAN6 C8A SHISA5 VTA1 RACGAP1 AARS1 LAMP2 KRT77 C6 LRG1 PGAP6 LUM GNB2 MUC6 RAB1A ENTPD3 MPZL1 TM9SF4 FURIN PIK3IP1 CDCP1 ACSM1 RPS8 AP1M2 PAICS HNRNPA1 PRDX4 CFI RAB2A INHBB PEX11B ITIH2 EPHB3 CCT4 MAN2A2 THY1 SPINT2 STC1 FN1 MAN1A2 PGLYRP2 CREG1 KPNA3 CST3 ASPRV1 UAP1 CHI3L1 ARPC5 SCGN ELAPOR1 SLC13A2 CPA1 GSN BMP3 MTPN VIM TUBB2A NAMPT RNASET2 PYGL TINAGL1 CCT6A RPL5 GNA13 IQGAP2 EIF2S1 ZG16B SLC3A2 THBS3 ILDR1 FBLN7 PPIA UBE2V1 LY96 PDGFC GPD1L VASP CANX PGK1 TKFC APOD RMDN3 NPDC1 NTN4 S100B DDB1 ITM2B CTBS KRT9 PAK4 TPT1 PTPRG CHAD ATP6AP2 ACY1 GALNT1 THBS2 FCN2 EFCC1 LIPH RPS3 RPL7 SH3BP4 C1QA PGM1 CLSTN1 SH3GL3 DAB2 EPX RAB1B CRABP2 HSPB1 ENG MYLK SPINK1 SDR16C5 SLC25A11 HPRT1 COPG1 RAB12 NECAP2 BPNT1 TCN2 DPYSL3 LAMC2 APOB RALA SELENBP1 CCT2 RHEB TMPRSS2 CST7 AVL9 PGF TYMP ARF4 NAGLU ANXA7 KIAA1549 TMED7 NF2 ARPC4 ABCA12 CNDP2 STATH S100A8 OPRPN TKT EIF3A MMAB COPA ACE2 CLTC VWA2 CAPN2 UGGT1 ANXA11 PNLIPRP3 CD46 P3H1 C7 SELENOP HNRNPDL TNFRSF11B LPO PA2G4 GRN RNASE3 KRT2 SERPINB3 FASN XDH CAPG TSPAN15 SPP1 TXNDC16 LYN FLT1 HNRNPU VSIG4 FZD8 CSNK1A1 PPIC GNMT ERV3-1 PDXK RPS28 CEACAM5 COL12A1 AP2A1 SIL1 TBC1D10A MYO1D CYP3A4 LTF PLD3 PDCD6 KLK11 CD44 NT5E TACSTD2 GNA11 CYB5A PITPNA OLFML3 KIF5B BPIFB1 SLC2A1 RPL4 ARRB1 GBA1 TMPRSS11E CPD RPS27A GREM2 LALBA CD63 LCP1 SLC5A1 RAC1 DEFB1 FSCN1 S100A9 TMC5 ADH5 RAB5B FDPS TMEM167A TWF2 SCPEP1 C1S EIF4A2 CSF1 MSMO1 CNTNAP3 FMOD ACP2 TSN GCA PEBP4 ADGRG6 CLIC4 H2BC12 STEAP4 RPL30 EFEMP2 GLA GDI1 PEBP1 RPL18A PSAP NHERF2 GGT5 RPL13 GNPTG TMEM43 ANXA3 PLOD1 LMAN2 SDHA HSPH1 CLCA4 COL6A2 NAPA MPDZ COL1A1 BLVRB ALDOA DDX3X OLAH ISOC1 CFHR5 MINK1 ATP5PO HTRA1 RPL15 CCT7 MPO SERPINA5 KRT1 UBE2N LAMP1 BST2 PGD GNB4 UBA1 CTSF BAMBI ST14 GLUL BPIFB2 BDH2 TGFB3 RPLP0 SHMT1 TSNAX TNC CCL28 PSMB5 C6orf120 CORIN PPP2R1A EFHD1 RAB3D APLP2 MNDA IGF2 C6orf132 WFDC2 CTSG HMGB2 CYC1 ABHD14A PSMA6 CPE GMPPA CD163 ATP6V1C1 CCT8 CNPY2 ATP6V1A HSPG2 SDC1 CPQ ACSS2 PLIN5 CALB2 CADM4 SOD3 SPTAN1 A1BG MME GCHFR DPYSL2 CPXM1 ITGAM RPS14 PDCD4 PICK1 NECTIN4 HPX TIMP1 RAP2C NPC2 ARPC3 GUSB PCOLCE TAOK3 TSKU DKK3 LYZ RPS2 SLC44A2 PRSS22 TAGLN2 SIAE MZB1 EVPL TPI1 HSPA8 MYH10 ACTB RPL27 BKGD STK25 NIBAN1 TPM3 CSNK1E HIBADH RNASE1 ERBB3 B3GAT3 MYCBP CSTB TCP1 IL1RAP RPS4X TUBA1A RNASE2 DAG1 PLSCR4 TMT1A BST1 CST2 GPC4 C4BPB SYNCRIP TMED9 ATP1B1 ATP6V0A4 KRT8 SCGB2A1 CRIM1 B3GNT3 PSMB1 RPL11 ANGPTL4 RCN1 CPN2 ABCD3 MANBA H1-3 ST13 PLCD1 TFPI PROM2 GLUD1 KRT18 GPI IGFBP3 PSMA5 GGTLC3 CAT ENPP3 OXSR1 ATP6V1B2 SETSIP MGST3 RDX IGFBP7 C1GALT1C1 MDH1 PTPN13 IGF1 ARPC1B G6PD ANPEP CXCL13 LAMC1 CRIP2 SORD FGA HK3 CTSH SLURP1 LPCAT2 GAA ENTPD5 LXN EPHA7 ACP1 MGP FAM3C PAFAH1B2 CTSZ SLC25A3 DDOST MET RHOC CNTN1 CD47 GNS CD82 CD81 CYCS RAB5C GSTM2 SPTBN1 F11R HBG2 ODF2L AKR1B1 ADGRG1 AP3M1 FCGRT ATP9A PRDX5 HPN TUBA1C ACAT2 ADAMDEC1 DIP2A SLCO4C1 TREM2 GGH PPT1 MLPH CD74 NCKAP1 ENTPD2 DPP7 SRI ARFGEF2 KLK2 AHCY ERGIC1 IL19 F12 DECR1 ABHD5 BTN1A1 SCYL2 MCCC1 TM9SF3 RAB18 TOR3A TPM1 ECM1 EIF4A1 KRT6A ARHGDIB PLSCR3 C4A COTL1 COL6A3 CA2 LIFR RAB21 VCP TWSG1 CD109 CRYZ POSTN SRP14 PLAT RP2 PLBD1 TTR A4GALT CRK PSMB2 CST6 CELSR2 PLXDC2 DARS1 TMEM59 AP3D1 HAPLN3 PROM1 MTAP ATP13A4 UQCRC1 PTN MYO1C GALNS ABCC11 CHP1 SH3BGRL3 MVD RPL31 ARF6 FLNA HMGCS2 FABP4 CLUL1 KIT DLAT EFNA5 NECTIN1 CROT MAN1B1 IDH1 CEACAM8 HELLS CANT1 FETUB PSMA3 CHMP2A ATP7A RACK1 GBF1 GNPNAT1 B3GNT7 TPD52 RPS21 LYPD3 RPS20 HINT1 PTER ARL4A EIF5A MAN2B1 PLEC TGFBI PHB2 GGCT DSG1 DEFA4 PLXNA1 PHYHD1 ROBO4 CLINT1 PIGR SHISA4 GOLM1 APEH UGDH HDAC7 HP COPS4 BMP1 SMPDL3A MTMR12 PNP EIF3L PSMD6 ITGAX RALB FLG2 KRT19 CSPG4 ENTPD6 RAB8A PALS1 DHRS7B PLA2G7 HBD CNNM3 NUCB2 C9 AMY2B PFKL CHMP4A VPS35 LYPLA2 PABPC1 ISLR TPM4 RAB27B CEACAM1 ERAP2 AP1G1 FTH1 TMEM236 RTN4R PEPD ADCY3 S100A13 CFHR1 FABP7 CD14 SERPINA7 FZD7 HSPD1 LRRC26 GGT1 KLK14 SAR1B LBP GNAS VPS37B SERPINB1 FAM194C MCAM GNAI1 BCAM RAB7A YWHAZ LMNB1 PRDX1 STX3 RPS12 APPL1 ARRDC1 RARRES2 RPL29 ANG PTHLH CYBB RPN1 STAT3 RAB11B C1QTNF5 PASD1 VWA1 DPP3 PRDX6 SERPING1 ATP5MF RPL37A PARK7 CALR FERMT3 PLXNB1 CCT5 LRRC57 CSN2 APOH LY75 KRTDAP GPNMB ARFGEF3 APOC1 VPS50 MATN2 RBP4 CHST1 EPS8 HSPA2 FCGR3A KCTD12 NIT2 APRT SULF2 MATN3 DSTN KLK3 PSMA4 RO60 FLNB HSPA9 NIT1 COPB2 BANF1 ALOX15B APOE MYADM PACSIN3 TMEM45B DNPH1 FUT6 CC2D1A TECR UBA3 PPA1 PIP M6PR CPB1 TNFSF10 ITIH4 CBR1 YWHAG SAR1A GLG1 LRBA RPL13A RNASE12 LGALS3BP VPS4A AGT RGMB CHMP3 ULBP3 GALM KRT7 CEACAM6 PCDHGB7 PSME2 HAAO THSD4 ALDH1A3 DCXR PSMA7 AIFM1 SLC27A2 SERPINA4 CRAT B3GNT2 SSR1 EHD1 PADI2 ALCAM GNG12 MYO1F RARRES1 GSR CDC42 HPCAL1 DNASE2 PRKAA1 CIDEA PPP1CB LNPEP CACNA2D1 PPM1H GP2 WASF2 ATF6 ANXA6 TMEM132A OLFM1 PGLYRP1 PPP1CA EIF3CL MLEC PGM3 SERHL2 CX3CL1 DHRS2 PAPSS2 EHD3 TOLLIP MON2 RFFL POMGNT1 ARPC5L ALDH1A1 SCUBE2 CALML5 ACTBL2 ST3GAL6 ATP8B1 ACE KLK5 QDPR PSMC5 RHOG CSRP1 TF HSD17B7 HNRNPC GPC3 ACTC1 PVR PAM LAMB2 RPLP2 EFEMP1 PFN1 KIF4A RPL3 CXCL2 SARS1 S100A4 EEF2 CPM RAP1B APOC3 NEO1 CS NAXE AACS RRBP1 GSTM5 HNRNPK CPNE1 ARG1 ACOX1 B4GAT1 FKBP4 NME3 ALPL FTL ECH1 CLIC6 ARPC2 FOLR2 EXTL2 MXRA5 RPLP1 GPR108 SLC25A1 S100A12 ARHGDIA SPARC CHMP5 NT5C3B APOF PLXNB3 CSN1S1 DOP1B PRKCSH TGFBR3 MARCKSL1 VDAC3 PACSIN2 LAMA5 LGALS1 RHOA RRAS2 APCS TXNDC5 SEPTIN2 VCL EPB41L4B RAB22A CSE1L ABCC2 GPRC5B SOSTDC1 LRRN4 S100A1 TPSAB1 RNPEP SLC1A3 XYLT1 ALDH2 SERPINA11 USP5 DMBT1 BLVRA SLC15A2 CAPN7 AK5 UBE2L3 ST3GAL1 VPS51 TMED2 GMDS SGSH PRSS23 GLRX3 FBLN1 AMBP CD22 ACLY PSMD2 PXMP4 RPSA OLFM4 TLN1 ATP5F1B SCUBE3 PSMD5 PLAUR PRSS8 HIBCH PPP2R2D ERP44 SNRPD3 MYL12B CSK RAB13 ERP29 PSMA1 MVK TOR1A PTPRF YBX1 MGST1 DYNC1H1 ATIC ACP3 RNASE4 NUCB1 B4GALT3 ARF5 COL6A1 EFCAB14 SDF4 SETX CHST3 CLEC3B CRYL1 NRP1 PPM1A PRKCZ SYNGR2 CARTPT AKR1A1 NIBAN2 YWHAB ECI2 C1RL CUL4B TBC1D24 CTSS KIF23 CLSTN3 SEC13 FAM20C ACOT2 CRISP2 RPL10A BTN3A3 MMP7 CES3 GNG7 ERAP1 SERPINI1 TSPAN14 ANTXR1 DCD GALNT18 PLIN3 PKM DBI SERPINA1 RAP1A EHD2 TPP1 CTSC ARHGAP18 SMIM22 HEBP1 GSS GOT2 VPS28 SNX1 AKR1C2 FIS1 AK1 SNX17 PEF1 LOXL4 B3GALT5 FBLN2 CYRIB FRK SMPDL3B AMY2A PHB1 SCGB1A1 IDH2 SNAP23 CLU CLN5 KRT14 PAPPA2 LYPLA1 INTS10 IGSF1 KIF21B ERO1A SIRPA SDC4 PYGB CIITA GOT1 CD58 UQCRC2 EEF1B2 IVD PTTG1IP GGT6 YES1 FKBP1A DSP RAP2B FKBP2 CCN3 FABP3 WARS1 FKBP5 BRK1 DHX9 ANKFY1 SPARCL1 MBTPS1 FOLR1 RPL22 CNP EPS8L2 GSTK1 OS9 CYB5R2 SUSD2 GALNT7 HEXA RPS16 CHI3L2 PTX3 CFL1 VDAC1 YARS1 MAP3K2 ATP5F1A TMX3 FZD6 NQO2 JCHAIN CASP14 HNRNPL KLK8 LSP1 PRNP SLC39A8 FAM20A ACTR1A AKR7A2 CSTA RAB14 MDK PDLIM1 VWF PODXL2 GIPC1 DHRS1 ACSL3 ARF3 GDF15 PCBP2 CXCL8 VPS25 PLXNB2 GALE ARL15 NDNF SLC34A2 RAB4A APMAP PDCD6IP OAF SERINC5 CPNE3 S100A10 KRT15 ATP6V1H TMEM109 ATP5F1C GPX4 AP1B1 ATP5MG QPCT SLC25A5 PLBD2 LCN2 UGP2 CAB39 IGF2R PYCARD RPS10 ATP2B2 ATP6V0A1 RARS1 PLTP ITIH1 LDHB NAGK PON3 GNAI3 SEMA3F PDLIM5 MAN1A1 PLA2R1 PGC DIP2B DDAH1 LDLR TRIM47 CYFIP1 EGFR PPIB GLRX ALDH1L1 ST8SIA1 RCOR1 NPEPPS MUCL1 DHRS7 DNAJA2 LAMA3 MPI TAGLN CIB1 EML2 KYAT1 CAMP EPHX1 OSTC C1QBP VPS29 TNFSF13 LSS SLC4A1 MYH9 CTSB ICAM1 PCDHGA12 SBDS VKORC1 TXNL1 NPTN CCNY PPM1L SLC44A1 SLK KATNIP RPS15A MAN2A1 HABP2 HMGCS1 ANXA5 EZR SCGB1D2 TFF2 GSTO1 YKT6 PDGFD PNPLA2 SERPINC1 RAD23B ABHD14B APP RPS26 SULT6B1 MYO1B HBB CAPZA2 ENTPD1 NARS1 TAOK1 KRT13 EFHD2 FLOT2 SLC25A6 RPN2 RPL14 GPRC5A PCBD1 RPL23A PCDHA4 LGMN DCHS1 GPX3 ACTR3 NAPG GSTM1 STC2 CUL3 TOM1L1 MGAT5 PLEKHF2 NECTIN2 GALNT2 KLK6 ACO1 EPS15 DLD IGLL5 HACL2 HPR PEA15 GLIPR2 ACTN4 GSTP1 REEP6 FMO5 DNAJB2 FDFT1 AKR7A3 SFRP1 PTK7 COL18A1 TXNDC17 KRT85 BTD SERPINB9 LTA4H PI15 NCALD FZD1 EFNA4 IL34 PSMD3 MGLL LIN7C SCGB2A2 LHFPL2 TOR1B GASK1A SLC26A3 COL14A1 S100A7 IFI30 SLC26A4 ARPC1A PPP1R7 COMT FAT2 CHID1 ITGAV CCT3 PLOD3 SPRING1 VCAN TMEM263 PCDHB14 PDIA6 PAFAH1B3 ENO1 S100A11 NHERF1 KIF14 ADAM15 RRAS CRELD1 CNTFR AKR1B15 F9 PZP HGD GAPDH C8G MEGF6 FGFBP1 UFM1 CAPN1 LONP2 CORO1B CROCC GSTM3 CTTN PTGDS S100A16 SCP2 CCM2 ITCH LGALS3 EEF1A1 PLG PATJ GALNT3 ALB MSRA ADGRV1 PRC1 TXN AHNAK LTBP1 OSMR ATRN SERPINF1 CHRDL2 A2ML1 SDCBP STYK1 RUVBL1 FGG SNX4 LDHA CPPED1 PSME1 STXBP2 PAFAH1B1 NQO1 ITGB1 IL1R1 S100A14 DNM2 COASY BAIAP2L1 MUC5B EPCAM PGAM1 EPS8L1 IGFBP5 RAB27A VTN VPS37C HLA-DRB1 C5 GALNT6 F2 GPD2 RAB5A PLSCR1 PIP4K2C PSMB6 CD59 YWHAQ AFM BROX IQGAP1 VPS36 PTGR1 HMBOX1 CTNNB1 SMARCA4 TUBA1B RPL21 CTSL RPS23 PDIA4 AKR1C3 OLA1 RAB35 PLXND1 HSP90B1 BASP1 XYLT2 ATP6V1E1 CD55 ECI1 IGSF21 YWHAH CSF2RA SLC28A3 VDAC2 CSN3 IGLL1 ME1 SLC38A10 PCDHA10 PCDHGA3 PLXNC1 SLPI CLCA2 CHST15 CD9 KRT10 KNG1 CST5 NUDT5 ANXA2 RPL18 FBLN5 APOA2 WDR1 ALDH7A1 ACTR1B GASK1B F13B CAPNS1 SACK1F ACSM3 TLR2 ESD NAAA TRABD2B PTGFRN CAP1 FBP1 MCCC2 SCGB3A1 AP3B1 POMK MIA SH3BGRL NME1 GM2A MVB12A AZGP1 PLCXD2 STOM SORL1 ARSA TMED10 IL13RA1 IGSF8 HSPA13 BZW1 NAT1 DSC2 PTP4A2 LPL SHBG CACNA2D2 TGFBR2 MROH1 SNX2 JUP APOA1 ITFG1 AP2A2 CORO1C EIF4G3 MB TUBB4B MUC5AC LRP2 EFNA1 ABCG2 KLK13 SOD1 PLA2G15 ACAA1 TSPAN1 PROS1 TUBB4A HSPE1 NSDHL BAIAP2 SMIM1 CRABP1 MINPP1 HLA-DRB5 FAM234A LANCL1 P4HB PRKACB CD2AP PRELP CD36 VPS45 RPS5 AP2B1 PODXL KPNB1 MGAT1 SLC35H1 VEGFA PGLS SERPINF2 DSG2 IGFBP4 FAH MOGS CRISP3 FUCA2 GFPT1 VAT1 FOLH1 HSPA4 GLOD4 CORO1A ADAM10 HAGH COX6B1 COL21A1 SORT1 NCR3LG1 APCDD1 C6orf58 OTUB1 ACSL4 PCBP1 ITGB2 BPI ANXA1 PRPS2 RPL12 TUBB8 GRB2 PGRMC1 LASP1 B4GALT1 ACSL1 PXDN EPHB4 SBSN EGF HRG UGT2B11 TCTN3 HSPA5 SPPL2A TTN ENDOD1 SLC1A5 PCYOX1 LTBP3 HEBP2 EHD4 NDUFA11 FAM3D EEF1G PRKACA CAPZA1 COL4A2 PCDHB5 TUBB6 RPS6 HUWE1 HACD3 GALNT10 CTNNA1 RPL32 ALOX12B TFRC HSP90AB1 RAB8B AGA PTPRJ RNASE6 PRDX2 RPL23

Column: PRCA-11-na.nxml--Gene_ID
Caption: by the NCI Early Detection Research Network, 46 are present in NAF of which **2**  Biomarkers under investigation by the NCI Early Detection Research NetworkADH5AKR1C2AKR1B1ALPLANXA1CDH1CEACAM5CCL28MYCBPCRPENGEFNA5EGFRSTOMFABP5GPIGSTM1GSTM2GNB4METITGB1ICAM1GLO1LBPCSF1KITMMP9TIMP1NDUFA10PVRL4SPP1PRDX4PDCD6IPS100A4RAC1RAB13RAB5ASERPINB3SSBP1TLR2RHOATNFRSF11BTNFRSF1AVEGFAFLT1ATP6AP1
Genes (46): TNFRSF1A SPP1 RAB5A PDCD6IP CCL28 STOM RHOA NDUFA10 CRP ADH5 KIT S100A4 MET TNFRSF11B LBP SERPINB3 CDH1 ICAM1 SSBP1 TIMP1 RAC1 GSTM2 GLO1 ALPL PRDX4 EFNA5 ENG RAB13 GNB4 ITGB1 VEGFA ATP6AP1 TLR2 AKR1C2 MYCBP AKR1B1 NECTIN4 CEACAM5 GPI FABP5 FLT1 MMP9 ANXA1 GSTM1 CSF1 EGFR

Column: PRCA-11-na-s005.xlsx-Sheet1-Gene_ID
Caption: Supplementary Table S3  Click here for additional data file
Genes (302): SACK1F PDIA3 SELENOF SLC6A14 IL7R IGFBP2 GFUS ITGB2 FASN XYLT1 CEL DST NUCB1 SERPINB6 NPNT CES3 TAOK1 FLG2 PRKCSH HSPA5 TNFSF13 ATP5F1B LPO TGFBR2 LRRC26 EPS8L1 CLEC3B HINT3 PYCARD NOTCH3 CALB2 TGFBR3 SBSN PTHLH MZB1 PLIN3 GNG7 RCN1 LSS APMAP G6PD CNP CSN3 ADCY3 GGT6 CSN2 RPS28 MARCKS CD44 AMBP RPL7A OS9 FAM20A CAP1 DAB2 AKR1C3 UGP2 DHRS1 GLIPR2 DPYSL2 FCN2 IL1R1 ARL4A ERP29 TOR1A SEMA3F ANGPTL4 RPL9 SORL1 APRT PGM1 LRRN4 CA6 MFGE8 APOB CTSS MYO1C DHX9 PLOD1 SERPINA4 SDF4 RALB PLBD2 B3GNT3 PDGFD ADPGK SLC15A2 ENO1 LYZ NRP1 GLG1 RNPEP FOLR1 PRNP MGAT5 MDH1 SIAE BTN1A1 LGMN CYB5R2 ALDOA TFF1 TMT1A KRT17 CLSTN3 GLRX RAD23B FLT1 KIT RPL23A ARHGDIA ACE DDAH1 MRC1 PLXND1 SLC13A2 GNB2 PEBP1 CASP14 SULF2 ARSA EPHB3 FABP3 RPL27 PON1 LSR DSC2 CSF2RA FUCA1 YWHAG FLT3 RPL29 ENDOD1 GOLM1 VCP HSD17B7 ASAH1 LTF SUMF2 NDNF TFPI RPS18 TPD52 GNAQ RHEB CD36 EEF1B2 CHP1 GGH LAMA5 BMP1 SNAP23 SERPINA7 TPI1 CXCL2 SPARCL1 ENTPD5 HSPE1 LY96 CD81 PLCXD2 AK1 NAMPT GDI2 ABCG2 FABP4 PROM2 C7 TNFSF10 C1GALT1C1 CRYL1 ARSG P4HB ACSL4 IGLL1 ACSL3 RPLP2 RPL30 ASPRV1 DCD GM2A S100A16 B4GALT1 OLAH RRBP1 PRDX1 CX3CL1 PIGR GSN PRDX6 CALR RNASE4 SELENBP1 GALNT3 KRT18 GSR CHIT1 CLUL1 NDST1 FZD7 APOC3 CANT1 GMDS RAB35 SLC28A3 HAPLN3 RPS21 KLK6 SLC5A1 FUT6 SAR1A TSG101 BTN3A3 PPA1 PTTG1IP SLC34A2 ARRDC1 LRG1 DPYSL3 FAT2 CIDEA ALCAM SLC38A10 PCMT1 PITPNA ARL15 IL19 APOF GLOD4 YBX1 PPIA ABHD5 STXBP1 S100A1 TOLLIP YKT6 ARF6 ALDH1L1 CNDP2 APOC2 TFRC CALU SCUBE2 SPP1 PLOD3 NSDHL GLB1 CRTAC1 CRABP2 HEBP1 RNASE6 ALDH9A1 SERPINF2 CRABP1 LPL CHRDL2 HLA-B CLCA4 ANXA6 PRDX5 ACTR2 CLIC1 FN1 CNTN1 ATP2B2 MUC4 MYL6 RAB18 EEF1A1 RPL23 XDH S100A14 SDC4 NME3 PDXK PDIA6 SAA1 CD14 VAT1 RPL31 ZG16B PLIN2 ABCC11 RPL12 PDCD4 SHMT1 CTSA EEF1D HSP90AA1 LALBA RPL4 CCL28 MBTPS1 CFL1 EPHA7 CSN1S1 MEGF8 PNPLA2 FGFBP1 RAB7A MATN2 SERPINA3
